Paper: PMC5662764
Gene lists read by software from the paper's tables and supplementary files (Rummagene). Names were converted to human gene symbols, whatever the organism studied; row order is not kept.

Column: 41467_2017_1383_MOESM10_ESM.txt--PDGF
Caption: eight 15 cm dishes at 10 × 106 cells per dish, except for Hs 5**7**  Supplementary Data 7
Genes (11): INS, FLT1, FLT4, MET, FLT3, KIT, EGF, AR, TEK, NGF, IGF1

Column: 41467_2017_1383_MOESM11_ESM.txt--IR
Caption: Supplementary Data 8
Genes (33): TCL1B, PPP2R5B, RAC1, PTEN, PPP2R3B, PPP2R5A, PPP2R3C, MTCP1, PDPK1, THEM4, PIK3CB, PPP2R5C, PPP2CA, PPP2R2C, PPP2R2B, TCL1A, PPP2R3A, PIK3R2, PPP2CB, PPP2R5E, PPP2R2A, PPP2R1B, CRTC2, PHLPP2, PIK3R1, PIK3CA, PPP2R2D, PIK3CD, PIK3CG, PIK3R3, PPP2R5D, PHLPP1, FUT1
